Paper: PMC11994450 (part 2 of 2)
Gene lists read by software from the paper's tables and supplementary files (Rummagene). Names were converted to human gene symbols, whatever the organism studied; row order is not kept.

Column: 44161_2025_628_MOESM3_ESM.xlsx-Supplementary_Table30-Supplementary_Table_30_Top_100_EC2_subcluster-specific_markers_in_carotid_atherosclerotic_plaque
Genes (86): ACTA2 ADH1B ADM5 AIF1 APOC1 APOE C1QA C1QB C1QC CCL18 CCL3 CCL4 CCL4L2 CD53 CD83 CD84 CLEC2B CLIC2 COL15A1 COL1A1 COX5B CPVL CRIP1 CTSS CXCL8 EBF1 ERAP2 FABP5 FCER1G FCGR2A FCGR3A G0S2 GIMAP4 GPNMB HLA-DMA HLA-DMB HLA-DPA1 HLA-DPB1 HLA-DQB2 HLA-DRA IFI16 IL1B ITGA6 ITGAX ITGB2 ITM2A KRT222 LAIR1 LCN6 LGALS3BP LILRB4 LPAR6 LY96 LYZ MARCKS MARCO MCUB MFAP4 MS4A4A MSR1 NOSTRIN P2RY6 PLAC9 PPP3CA PTAFR RASA4 RCAN2 RGCC RGS1 SCARB1 SCD SDC2 SEM1 SET SOX18 SPP1 TGFBI THBS2 TIMP3 TMA7 TMEM176A TMEM176B TXN TYMP TYROBP ZFP36L1

Column: 44161_2025_628_MOESM3_ESM.xlsx-Supplementary_Table31-Supplementary_Table_31_Top_100_EC3_subcluster-specific_markers_in_carotid_atherosclerotic_plaque
Genes (94): ADGRL2 AKR1C2 ALDH1A2 ARL4A ASPH ATP2B1 C7 CCDC152 CCL14 CD14 CEMIP2 CHD7 CLEC3B COL18A1 COL5A2 COL6A1 COL6A2 COTL1 CPD CTSC DNASE1L3 EMCN ENTPD1 EXOSC7 FABP4 FAM167B FAP FBN1 FBXW7 FGD6 FLRT2 FLT4 FOXC1 FZD4 GABRE GALNT1 GLS GMFG GPM6A HAPLN3 HTRA1 IL34 INTU LEF1 LPAR6 LRRC1 LYST MAFB MAN1C1 MARCKS MARCKSL1 MEOX1 MMRN1 MXRA5 MYRIP NFATC2 NID1 NR2F2 NRP2 NT5DC2 OLFM1 P3H2 PCDH17 PDK4 PEAK1 PLAT PLIN2 PMP22 POSTN PPARG RAB3C RASSF9 RBP7 RGS16 SELENON SELENOP SEMA6A SH3GL1 SHANK3 SLC19A1 SNCG SRGAP1 STAB1 STOX2 TBC1D8B TFF3 TFPI THY1 TLL1 TRAF3IP2 TUBGCP4 WWP1 ZNF385D ZNF521

Column: 44161_2025_628_MOESM3_ESM.xlsx-Supplementary_Table32-Supplementary_Table_32_Top_100_EC4_subcluster-specific_markers_in_carotid_atherosclerotic_plaque
Genes (88): ABCA6 ABCA8 ABHD17C ACP5 ACSM3 ALDH1A1 ALDH1A3 ANKRD1 ANPEP ARSB ART4 ATIC BMP2 BMP4 BMPER BMX C1QTNF1 CCL2 CCL23 CEMIP CH25H CITED2 CLIP3 CTSK CXCL2 DCN DKK3 DYNC1I1 EFEMP1 FAM43A FHL2 FN1 GATA6 GDF15 GDF7 HHIP HMGA1 HMOX1 IER3 IGFBP2 IL7 INSIG2 ITGB3 KLHL13 LAMC2 LEPR MCTP2 MID2 MOV10L1 MT1E NPAS2 NRG1 NUPR1 OVOL2 PAPLN PAPSS2 PAWR PCDH10 PDE4B PDE7B PHF19 PKHD1L1 PLCXD3 PLXNA4 PRKACB PROM1 PTPRF RAB11FIP1 RAC2 RGL1 SC5D SCARA3 SDC4 SEMA5A SHISA3 SHTN1 SPINT2 STK17B STXBP2 THBS1 TMEM37 TMEM98 TNFRSF12A TNFRSF21 TSTD1 TXNDC5 UBD VEPH1

Column: 44161_2025_628_MOESM3_ESM.xlsx-Supplementary_Table33-Supplementary_Table_33_Top_100_EC5_subcluster-specific_markers_in_carotid_atherosclerotic_plaque
Genes (96): ABI3BP ALCAM ANXA3 ARL4D B3GALNT1 BGN BMP6 C1R C1S CDH11 CDH23 CDKL5 CKB COL1A2 COL8A1 CP CPAMD8 CPE CRYAB DKK2 ECM2 EDN1 ELN F5 FAM107B FBLN5 FERMT3 FEZ1 FGF2 FGL2 FMOD GATA6 GCHFR GDF7 GJA5 GRIP2 GSTM4 HEY2 HMCN1 HRCT1 IRF6 ITGB5 ITLN1 KCNT2 LRIG1 LSR LTBP2 LTBP4 LYPD2 MEDAG MEIS2 METRNL MPZL2 MRC2 NFIX NPR2 OGN OMD OTC PAPSS2 PCDH7 PCDH9 PDE3A PDGFD PFN2 PI16 PLA2G4A PLEKHA4 PLXNA4 PRELP PROCR PTGDS PTGIS PTGS2 PTPRJ RARRES2 S100A4 SDC3 SELENBP1 SELL SEMA5A SERPINE2 SLC16A4 SLC16A5 SLPI SMAD6 SNCAIP SPAG8 SRPX STMN3 SULF1 SVEP1 TBX1 TENT5A TMEM120A TMEM98

Column: 44161_2025_628_MOESM7_ESM.xlsx-GRN177-annotation
Genes (301): ABHD17B ABRA ACKR4 ACOT9 ACTA2 ACTB ACTC1 ACTN2 ACTN4 ADAMTS6 ADGRE5 ADGRG2 AEBP2 AFF4 AKAP6 ALDH1B1 AMIGO2 AMOTL1 ANKRD6 ANKS1B ARHGAP26 ARHGEF9 ARID5B ARMH4 ARSJ ASPN ATG14 ATP2A2 ATP8B1 B3GALNT2 BACH2 BAG2 BAMBI BDNF BMAL2 BMP2 BMPR1A BTC C10orf71 C1orf198 C3orf70 C5orf24 CALHM5 CAP2 CASP3 CATSPERB CBX1 CCDC6 CCT8 CD200 CD44 CDC42EP3 CDC50B CDKL5 CDS2 CDV3 CEBPG CFL2 CHSY3 CLDND1 CMKLR1 CNN1 CNN3 CNNM2 CNOT2 CNTN3 CNTN4 CORO1C CPEB2 CPED1 CREB5 CRIM1 CRY1 CRYAB CSRP1 CXXC5 CYFIP2 CYP2R1 DAPK3 DDAH1 DIAPH3 DLAT DLC1 DNAJA4 DNAJB4 DNAJB5 DUSP16 DUSP3 DYNC1LI1 ELF2 ENAH ENOX2 EOGT EXT1 FAM180A FAXC FEM1B FERMT2 FHL1 FIBIN FILIP1 FILIP1L FMNL2 FMO4 FNDC3B FOXN3 FOXP1 FRMD7 FRY FZD6 GALNT17 GAREM1 GJC1 GLIPR1 GLS GNPNAT1 GPR176 GRK5 HACD1 HECA HMCN1 HSPA4 HSPB8 IGFBPL1 IL31RA ILK INPP5A IPO5 IQCJ-SCHIP1 IRAG1 ITGA8 ITGA9 KCNB2 KCNMA1 KCNMB1 KIF1B KIF23 KLHL42 LAMC1 LATS2 LONRF2 LPP LRRN1 MACF1 MAN1C1 MAP1B MAP2 MAP3K7CL MAPK1 MARK1 MBNL1 MCAM MCU MPC1 MPP7 MSRB3 MTTP MYEF2 MYL12A MYL6 MYLK MYOCD MYOM1 MYOZ2 NALCN NEDD9 NEXN NIBAN1 NPNT NPR3 NPTN NR2F2 NT5C2 NT5DC3 NTF3 NUP153 OXCT1 P3H2 PAK3 PAK5 PALLD PALM2AKAP2 PCDH7 PDGFRB PDLIM5 PELI2 PGM5 PGR PIP5K1A PKD2 POLR1E POPDC1 PPFIBP1 PPM1B PPP1R12A PPP1R12B PPP1R3B PPP1R9A PPP2CB PPP2R2B PPP2R3A PRUNE2 PTCH1 PTK2 PTPN11 PTPN21 PTPN3 PXDC1 PXYLP1 RAB23 RAB32 RAB3GAP1 RANBP9 RAP1A RASL12 RASSF3 RAVER2 RCAN1 RCAN2 RGS5 RICTOR RIMKLB RNF115 RNF19A ROR1 RTN4 RYR3 SACS SAMD4A SBDS SEC14L1 SETBP1 SETMAR SGCD SHROOM3 SLC12A6 SLC16A1 SLC16A7 SLC22A3 SLC24A4 SLC25A4 SLC35D1 SLMAP SMARCD2 SMURF1 SNAI2 SNX25 SORBS1 SORT1 SPIRE1 SRF ST6GAL2 ST7 STAC STAM STK38L STX12 SUN1 SYNC SYNE1 SYNPO2 SYT11 TAF5L TAGLN TANC1 TBC1D1 TC2N TES TGFB2 TGFBR1 TIAM2 TLCD5 TNFRSF12A TP53BP2 TPH1 TPM1 TPM2 TRAF6 TRIM36 TSC22D1 TTLL7 TUBB6 UBA2 UBE2H UCK2 USP31 USP42 USP53 VCL WDFY3 WDR1 WEE1 YAP1 ZBTB21 ZMYND8 ZNF106 ZNF365 ZNF438 ZNF462 ZNF608 ZRANB1

Column: 44161_2025_628_MOESM8_ESM.xlsx-GRN33-annotation
Genes (225): ABHD5 ABL2 ADAMTS1 ADAMTS4 ADNP2 APOBEC3A APOLD1 ARC AREG ARG1 ARL5B ARRDC3 ATF3 ATG101 ATP1A1 ATP1B3 B3GNT5 B4GALT1 BHLHE40 BIRC3 BTG1 BTG2 BTG3 C17orf107 C5AR1 CASP9 CBARP CCL2 CCL4 CCN1 CCNH CCNL1 CD69 CD83 CDC42SE1 CDK17 CDK2 CDKN1A CEBPB CEBPD CEMIP2 CFAP210 CH25H CHD1 CHMP1B CHSY1 CREM CRISPLD2 CSF3 CSRNP1 CTH CXCL2 CXCL3 CXCL8 CYCS DCUN1D3 DDIT4 DDX3X DNAJB1 DNAJC27 DUSP1 DUSP2 DUSP5 DUSP6 DYRK3 EGR1 EGR2 EGR3 EIF4A3 ELL2 ELOVL5 EMP1 EREG ERRFI1 ETS2 ETV3 FAM131A FCAR FNIP2 FOS FOSB FOSL1 FOSL2 FPR2 GABARAPL1 GADD45B GARIN4 GPR183 GPRC5A GZF1 HAS1 HAS2 HBEGF HSPA1B ICAM1 IER2 IER3 IER5 IFRD1 IL1B IL1RN IL6 INSIG1 INTS6 IRAK2 IRF1 ITPKC ITPRIP IVNS1ABP JMJD1C JOSD1 JUN JUNB JUND KDM6B KLF2 KLF4 KLF6 KLF9 KLHL15 KPNA2 LDLR LIF LIPN LMNA LONRF1 LSMEM1 MAFF MAP3K8 MAT2A MCL1 MLF1 MLLT11 MMP19 MT1A MXD1 MYC NAF1 NAMPT NCOA7 NDEL1 NFATC1 NFIL3 NFKBIA NFKBID NFKBIZ NNMT NOCT NR4A1 NR4A2 NR4A3 OSM PDE4B PELI1 PHLDA1 PIGA PIM1 PITPNC1 PLAUR PLK3 PNP PPP1R15A PPP1R15B PRMT9 PTGS2 RASD1 RASGEF1B RBM45 REL RGS1 RGS16 RGS2 RHOB RND1 RND3 RNF122 RNF19B RRP12 SAT1 SEH1L SELE SEMA4A SERPINA3 SERPINB1 SERPINB9 SERTAD1 SGK1 SLC19A2 SLC22A4 SLC25A25 SLC25A44 SLC2A3 SLC7A5 SNAI1 SOCS2 SOCS3 SPRY2 SPTY2D1 SRA1 SRSF7 STC1 TAMALIN TCIM TEDC1 TGIF1 THBD TIPARP TLE4 TLNRD1 TMEM70 TNFAIP3 TNFRSF10D TOB1 TRA2B TRIB1 TSC22D2 UAP1 VPS37B YBX3 ZC3H12A ZFAND5 ZFP3 ZFP36 ZFP36L1 ZNF331

Column: 44161_2025_628_MOESM8_ESM.xlsx-GRN174-annotation
Genes (385): ABCC4 ACAP1 ACP3 ADA2 ADGRE2 AGAP2 AIM2 ALOX5 AMPD3 ANKRD22 ANPEP AOAH APBB1IP APOBR APOL1 ARAP2 ARHGAP15 ARHGAP25 ARHGAP30 ARHGAP45 ARHGAP9 ARHGDIB ARID3A ARL11 ARL4C ARRB2 ASGR2 B3GNT5 BANK1 BATF BCL11A BCL11B BCL2A1 BID BIN2 BTK BTLA BUB1 C16orf54 C19orf38 C1orf162 C5AR1 C5AR2 CACNA2D4 CARD16 CARD9 CASP1 CASP4 CASP5 CASP8 CASS4 CCDC88B CCR2 CCR4 CCR5 CD101 CD180 CD1D CD2 CD244 CD28 CD300A CD300C CD300E CD300LB CD300LF CD33 CD37 CD38 CD3D CD3E CD3G CD40LG CD48 CD5 CD52 CD53 CD84 CD86 CD8A CD96 CEACAM21 CEACAM4 CENPK CHI3L1 CHI3L2 CHIT1 CIITA CLEC12A CLEC4A CLEC7A CMTM7 CORO1A COTL1 CPPED1 CR1 CRTAM CSF2RA CSF2RB CSTA CTSS CTSW CX3CR1 CXCR4 CYBB CYRIB CYSLTR1 CYTH1 CYTH4 DAPP1 DEF6 DENND1C DENND2D DHRS9 DOCK2 DOCK8 DOK2 DOK3 DPEP2 DTHD1 EOMES EVI2A EVI2B FAM78A FASLG FCGR1A FCGR2A FCGR3A FCHO1 FCMR FCN1 FERMT3 FGD3 FLT3 FMNL1 FRAT1 FYB1 GALNT6 GAPT GATA3 GBP5 GMFG GMIP GPAT3 GPR132 GPR141 GPR171 GPR174 GPR65 GPRIN3 GPSM3 GRAMD1B GZMA GZMH GZMK HCK HCLS1 HK3 HSPA6 HTR7 IGSF6 IKZF1 IKZF3 IL10RA IL17RA IL18R1 IL1RAP IL1RN IL21R IL2RB IL2RG IL32 IL7R INPP5D IPCEF1 IRAG2 IRF4 IRF8 ITGA4 ITGAL ITGAM ITGAX ITGB2 ITGB7 ITK JAK3 JAML KCNA3 KCNAB2 KCNE3 KIF21B KLHL6 KLRB1 KNL1 KYNU LAIR1 LAPTM5 LAT2 LAX1 LCK LCP1 LCP2 LGALS2 LGALS9 LILRA1 LILRA2 LILRA5 LILRA6 LILRB1 LILRB2 LILRB3 LMNB1 LST1 LTB4R LY9 LYN LYZ MACC1 MAP3K1 MAP4K1 MATK MNDA MPEG1 MYCL MYO1F MYO1G NABP1 NAIP NAMPT NCF1 NCF2 NCF4 NCKAP1L NCOR2 NFAM1 NIBAN3 NKG7 NLRC4 NLRP3 NPL NUAK2 NUP210 NUSAP1 OSCAR P2RX7 P2RY10 P2RY13 P2RY8 PARP15 PARVG PATL2 PGD PIK3AP1 PIK3CG PIK3R5 PIK3R6 PILRA PKIB PLA2G7 PLAC8 PLAUR PLCB2 PLEK PLEK2 PLXNC1 PNP POU2F2 PRAM1 PRDM1 PRKCB PRKCQ PSD4 PSTPIP2 PTAFR PTGER2 PTPN22 PTPN6 PTPN7 PTPRC PTPRE RAC2 RASAL3 RASGRP4 RASSF5 RBM47 RELT RGS10 RHOH RNASET2 RNF149 RPS6KA1 RUBCNL RUNX1 RUNX2 RUNX3 S100Z SAMD3 SAMSN1 SASH3 SAT1 SCIMP SCML4 SECTM1 SELL SELPLG SERPINA1 SERPINB1 SH2D1A SH3BP1 SH3KBP1 SIGLEC10 SIGLEC7 SIGLEC9 SIRPB2 SKAP1 SLA SLAMF1 SLAMF6 SLAMF7 SLC16A6 SLC31A2 SLC6A6 SLFN12L SMAP2 SNX10 SNX20 SP140 SPI1 SPN SPOCK2 SPP1 SRGN SSH2 ST14 ST18 ST8SIA4 STAP1 STAT4 STK10 STK17B STK38 STXBP2 SYK TACC3 TAGAP TASL TBXAS1 TESPA1 TET3 TFEC THEMIS THEMIS2 TIGIT TIPE2 TLR1 TLR10 TLR2 TLR6 TLR7 TLR8 TMC8 TMEM121B TMEM156 TMEM71 TNFRSF1B TNFSF14 TNFSF8 TOP2A TRAF3IP3 TRAT1 TREM1 TSPAN33 TSPAN5 TTC39C TYMP UBASH3A UBASH3B VAV1 VAV3 VNN1 WAS WDFY4 ZAP70 ZBP1 ZNF831

Column: 44161_2025_628_MOESM9_ESM.xlsx-GRN195-annotation
Genes (186): ABCB1 ACKR1 ACSL5 ACVRL1 ADAM15 ADAMTS5 ADCY4 ADD2 ADGRF5 ADGRG6 ADGRL4 AFAP1L1 ALDH1A2 ALDH1A3 ANKRD29 ANO2 APLNR APOL3 ARHGAP28 ARHGEF15 ARHGEF3 BCL6B BDKRB2 CA8 CARD10 CARD8 CASP10 CATSPER1 CCM2L CDH5 CDH6 CECR2 CFI CHD7 CLDN5 CLEC14A CLEC1A CLIC2 CLIC5 COX4I2 CYP1B1 CYYR1 DIPK2B DLL1 DLL4 DOC2B DOCK9 DPP4 ECSCR EFNA1 EGFL7 ELMO1 ELOVL7 EMCN ENPEP EPHB4 F5 F8 FAM107A FAM110D FLI1 FLT1 FUT1 GBP4 GIMAP1 GIMAP4 GIMAP6 GIMAP7 GIMAP8 GOLM1 GPR146 HMCN2 HOXD8 HSPA12B HYAL1 HYAL2 ICA1 ICAM2 IFI27 IGF2 IGF2BP2 IGFBP4 IL3RA INHBB ITGA6 ITGB4 ITPR3 KANK3 KCNJ2 KCNN3 KDR KIF26A LAMA3 LAMA4 LDB2 LHX6 LRRC8C MARCKSL1 MCTP1 MGAT3 MLPH MMP15 MMRN1 MMRN2 MPZL2 MRTFB MUC19 MYCT1 MYO5C MYRIP NEURL1B NOS3 NOSTRIN NOVA2 NR5A2 NRN1 OLFML2A OR51E1 PALMD PCDH1 PCDH17 PDE2A PDE7B PECAM1 PIK3R3 PKD1L1 PLAT PLCB1 PLCG2 PLEKHG1 PLPPR4 PLVAP PODXL PPP1R16B PRKCH PTPRB PTPRN2 RAB3C RAMP3 RAPGEF4 RASIP1 RNF125 ROBO4 RUNDC3B S1PR1 SCARF1 SCN4B SELP SEMA3G SEMA6A SEMA6B SH2D3C SH3TC2 SHE SLCO2A1 SNRK SPNS2 SSTR2 ST6GALNAC1 ST8SIA6 STARD8 STEAP4 SV2B SYT1 SYT7 TACR1 TAL1 TEK THSD1 THSD7A TIE1 TLL1 TM4SF18 TMCC3 TMEM150C TMEM273 TNFRSF10A TNFSF10 TPO TRPM6 TSPAN13 TSPAN18 USHBP1 VEGFC VWF ZNF366

Column: 44161_2025_628_MOESM9_ESM.xlsx-GRN122-annotation
Genes (332): ABCA7 ABCG1 ACER3 ADAM28 ADAMDEC1 AIF1 AOAH APBB1IP AQP9 AR ARAP2 ARHGAP25 ARHGAP27 ARHGAP30 ARHGAP4 ARHGAP45 ARHGAP9 ARHGDIB ARL4C ATP6V1B2 ATP8B4 B2M BCAT1 BCL11B BCL2A1 BIN2 BMP2K BTK C1QA C1QB C1QC C1QTNF7 C1R C1orf162 C2 C3AR1 CAPG CASP1 CCDC170 CCL5 CCR1 CCR5 CD14 CD163 CD180 CD2 CD200R1 CD209 CD226 CD247 CD28 CD3D CD3G CD4 CD48 CD53 CD74 CD84 CD86 CD96 CENPF CIAO2A CLEC2B CLEC7A CNDP2 CORO1A CPVL CR1 CRTAM CSF1R CSF2RA CTSB CTSC CTSL CTSS CXCR4 CYBB CYRIB CYTH4 CYTIP DAB2 DAPP1 DEF6 DENND2D DHRS9 DMXL2 DOCK2 DOCK8 DPEP2 DSC2 DUSP10 EVI2A EVI2B F13A1 FAM20A FCER1G FCGR2A FGD2 FGR FLVCR2 FMNL1 FOLR2 FPR1 FPR3 FYB1 GAS2L3 GBP5 GIMAP2 GK GLA GMFG GNG2 GNPTAB GPR137B GPR171 GPR174 GPR34 GPR65 GPRIN3 GZMA GZMK HAND2 HAVCR2 HCK HCLS1 HEMK2 HIF1A HK2 HLA-A HLA-B HLA-DMA HLA-DMB HLA-DOA HLA-DPA1 HLA-DPB1 HLA-DQA1 HLA-DRA HLA-DRB1 HLA-E HLA-F IGSF6 IKZF1 IKZF3 IL10RA IL16 IL18 IL2RA IL2RG IL7R INPP5D IQGAP2 IRF8 ITGA4 ITGAL ITGB2 ITK JAML KCNA3 KMO KYNU LAIR1 LAPTM5 LAX1 LCK LCP1 LCP2 LILRB2 LILRB3 LILRB4 LILRB5 LMNB1 LST1 LUM LY86 LYZ MACC1 MAF MARCKS MGAT4A MMP12 MNDA MPEG1 MPPED2 MRC1 MS4A4A MS4A4E MS4A6A MS4A7 MSR1 MTSS1 MTUS2 MYO1F MYO1G MYO5A MYO7A NABP1 NCEH1 NCF2 NCKAP1L NCOR2 NLRC3 NLRC4 NPC2 NRP1 OAS1 OSBPL3 OTULINL P2RX7 P2RY10 PADI2 PAG1 PARD3 PARP15 PARVG PCDH11X PDE7A PID1 PIK3AP1 PIK3CG PIK3R5 PLAU PLCB2 PLD5 PLEK PLIN2 PLTP PLXNC1 PPT1 PRKCQ PSD4 PSMB8 PSMB9 PTAFR PTGER4 PTK2B PTPN2 PTPN22 PTPN6 PTPN7 PTPRC PYGL PYHIN1 RAB39A RASGRP1 RASSF4 RASSF5 RBM47 RGS10 RHOH RNASE6 RNF130 RNF144B RNF149 RPS6KA1 SAMSN1 SASH3 SCARB1 SEL1L3 SELENOP SELPLG SERPINA1 SFMBT2 SH2D1A SH3KBP1 SH3TC1 SIGLEC1 SIGLEC7 SLA SLAMF1 SLAMF6 SLAMF7 SLAMF8 SLC15A3 SLC31A1 SLC37A2 SLC38A6 SLC7A7 SLFN12L SNX10 SNX20 SOD2 SP140 SPN SPOCK2 SPP1 SRGN ST14 ST8SIA4 STAB1 STAT4 STK10 SYK TAGAP TASL TBXAS1 TFDP2 TFEC TFRC THEMIS THEMIS2 THRB TIAM1 TLR1 TLR5 TLR6 TLR7 TLR8 TMC6 TMEM156 TMEM176A TMEM176B TMEM26 TMEM71 TMEM86A TNFAIP2 TNFRSF11A TNFSF13B TNFSF15 TOP2A TRAF3IP3 TREM2 TRIM14 TYROBP UBASH3B VAMP8 VAV1 VAV3 VNN2 VSIG4 WDFY4 ZAP70 ZNF831

Column: 44161_2025_628_MOESM15_ESM.xlsx-GRN82-annotation
Genes (434): ABCA5 ABCC1 ABLIM3 ACVR2B ADAMTS6 ADAMTSL1 ADARB1 ADGRL2 AFF1 AFF3 AGO1 AGPS AIF1L AK5 AKAP13 AKAP5 ALCAM ALDH1A1 ANGPT4 ANKRD27 ANKRD44 ANKRD6 ANKS1A ANO6 ANOS1 APLP2 AR ARID5A ARMH4 ARPC2 ARPP19 ART3 ART4 ATP10D ATP1A1 ATP1A2 ATP7A AUTS2 AVPR1A BACH2 BAMBI BCL2L11 BLNK BMAL2 BMPR1B BRCA2 BTC C1QTNF7 C3orf52 CABLES1 CACNA1H CAMK2G CAP2 CAPN6 CASQ2 CATSPERB CCDC6 CD44 CDC73 CDH11 CDH19 CDH2 CDH8 CDK6 CDKL2 CDKL5 CDKN2B CHD1L CHST11 CHSY1 CKB CLASP2 CLMN CLMP CMKLR1 CNN3 CNTN1 CNTN3 CNTN4 CNTN5 COL1A2 COL21A1 COL4A3 COL4A6 CORO6 CPEB3 CPED1 CPXM2 CREB5 CRISPLD1 CSTF2T CTNNA3 CTSO CUX1 CXXC4 CYP27A1 DAAM2 DDAH1 DDX6 DGKI DIRAS3 DLG2 DLGAP1 DMKN DNER DSTN DTNA EHD4 EML4 ENPP1 ENTPD1 EPHB2 EPM2A ERBB4 ERG EZH1 FABP3 FAM20B FAM217B FBLN5 FBXL4 FBXO16 FBXO32 FEM1C FGFRL1 FGL2 FKBP9 FN1 FNDC1 FNIP1 FNIP2 FOXP1 FRAS1 FREM1 FRMD1 FSTL1 FZD3 GAB1 GALNT2 GALNT5 GALNTL6 GAN GAREM1 GARNL3 GDF7 GEM GFOD1 GJA1 GJC1 GLIPR1 GNAI1 GPLD1 GPR37 GPR63 GPRC5A GRIA1 GRIA2 GULP1 GXYLT2 HAND2 HDAC9 HIP1R HMCN1 HR HTRA1 IDH3A IGFBP4 IL17RD IL31RA ITFG1 ITGA10 ITGA8 ITGBL1 ITIH3 ITIH5 ITM2C ITPK1 JUP KALRN KATNAL1 KCNA2 KCNAB1 KCNB1 KCNK17 KCNK6 KCNQ5 KDM3B KDR KLHL23 KRT14 LBR LDLRAD4 LHFPL1 LHFPL2 LINGO1 LMO7 LONRF2 LPP LRMDA LRP6 LRRC17 LRRC4C LRRN1 LTBP1 LTBP2 MAFF MAGI2 MANBA MAP2K6 MAPK10 MAPRE2 MEDAG MEF2A MEF2C MEIS2 MICAL2 MID1 MMP16 MMP2 MPPED2 MPZL1 MRAP2 MRTFB MSANTD3 MSRB3 MTURN MTUS2 MYC MYO18B MYO1D MYO3A MYO5B MYOCD MYOZ2 MYRIP NAALADL2 NAV1 NEDD9 NEURL1B NFASC NID1 NKD1 NOX4 NPNT NRIP2 NSMF NTN1 NTRK2 NTRK3 OGN OR51E1 OSR1 P4HA2 PALM2AKAP2 PAM PBX1 PCDH1 PCDH7 PCDHGC3 PCSK5 PDCD4 PDE1C PDE3B PDE4A PDE4C PDE5A PDGFD PDGFRA PDIA3 PDK3 PDZD4 PDZRN4 PEG10 PGF PGM2L1 PHLDA1 PHTF2 PID1 PKD2 PLCB1 PLCB4 PLCE1 PLCL1 PLD5 PLEKHA3 PLXDC2 PPFIBP1 PPM1L PRDM6 PRKACB PRKCA PRKG1 PRSS35 PRXL2A PSD3 PTGER3 PTGFRN PTP4A1 PTPRD PTPRQ PXYLP1 RAB23 RAP1A RAP1B RAPH1 RASAL2 RASSF3 RBM24 RBMS3 RBP1 RERGL RFTN2 RGS17 RGS4 RGS6 RIC8B RNF115 RORA RTL3 SATB1 SBSPON SCPEP1 SCUBE3 SEC24D SEMA3D SERPINB8 SERPINE1 SESN3 SFRP1 SFT2D2 SFXN3 SGIP1 SH3BGRL SH3GL3 SHROOM3 SKAP2 SLAIN2 SLC12A1 SLC12A6 SLC16A10 SLC1A5 SLC22A3 SLC24A4 SLC26A2 SLC2A10 SLC35D1 SLC35F2 SLC39A6 SLC41A2 SLC4A4 SLC8A1 SLC9A7 SLFN13 SLIT3 SMARCC1 SMO SMOC2 SNAP23 SNX30 SORBS2 SOX6 SPARC SPINT2 SPON1 SPOPL SRC SRL SSBP2 ST6GALNAC5 STS STUM SULF1 SULF2 SUSD2 SYNC SYNM SYNPO2 TAFA5 TANC1 TBX18 TBX5 TC2N TCEAL6 TCF4 TENT4A TEX2 TFPI2 THRB THSD4 THSD7B TJP1 TMEM131L TMEM132B TMEM38B TMEM43 TMEM51 TMEM74 TMEM98 TNFAIP8 TNFRSF11B TNPO3 TP53BP2 TPH1 TPM1 TRDN TRMT9B TRPC4 TRPV1 TSC22D1 TTC39B TTC9 TUBB2B TULP4 UBA2 UBE2G2 UBE2QL1 UBP1 USP31 VANGL1 VCAN VSTM4 VWA1 WBP1L WTIP XK XPR1 ZBTB18 ZCCHC18 ZEB2 ZMPSTE24 ZNF365 ZNF608 ZNF704 ZNF774

Column: 44161_2025_628_MOESM15_ESM.xlsx-GRN49-annotation
Genes (202): ABCA10 ABCA6 ABCA8 ABCA9 ABLIM1 ADCY7 ADGRA2 ADGRD1 ADM AHNAK2 ANGPTL5 AOX1 ARRB1 ASAP3 BCAT1 BDKRB2 BOC C16orf89 C1QTNF3 C1R C1S C1orf21 C3 C6 CACHD1 CADM3 CAMK1D CCDC80 CCL13 CD163L1 CD209 CD248 CD34 CDON CERCAM CFD CFH CHRDL1 CILP CLEC3B CLIC6 COL6A3 COLEC12 COLGALT2 CPA3 CRABP2 CRTAC1 CTSK CXCL14 CYGB CYP4B1 DAB2 DCN DENND2A DIO2 DNM1 DPT EBF2 EBF3 ECM1 EEIG2 EMILIN2 EMP1 EPHA3 F13A1 FAM180B FBLN1 FBLN2 FGF16 FLRT2 FRMD4B GALNT15 GALNT16 GAS1 GAS7 GDF10 GFPT2 GLI1 GPC3 GPR153 GSN HAS2 HHIP HIC1 HMCN2 HSD11B1 HTRA3 ICAM1 IGDCC4 IGF1 IGF2 IGSF10 IL16 IL17D ISM1 ITM2A KCND2 KCNT2 KITLG KLHL33 KREMEN1 LAMA2 LAMA4 LEPR LGMN LILRB5 LMX1A LRP4 LRRC15 LRRC2 LRRN4CL LSP1 LUM LYVE1 MAF MAMDC2 MATN2 MCUB MEGF10 MEOX2 MFAP5 MGAT4C MRC1 MSX1 MTSS1 MXRA5 MYO7A MYOC NDNF NHSL1 NID2 NTM OAF OLFML2A PALM PAMR1 PAPLN PARVB PCOLCE PCOLCE2 PCSK6 PDE7B PDGFB PDGFRL PI16 PLA2G2A PLAT PLBD1 PLEKHA6 PLTP PLXDC1 PMP22 PODN PPP1R14C PRG4 PROCR PRRX1 PTGES PTGFR RGL1 ROBO3 SAMHD1 SCARA5 SELENOP SERPINA5 SERPINE2 SERPINF1 SFRP2 SH2D4A SHC3 SIGLEC1 SIX1 SLC37A2 SLCO2B1 SLIT2 SLPI SORCS2 SPON2 SSC5D STAB1 STON2 SYNE3 TGFBR3 THBS4 TLE2 TMEM100 TNFAIP2 TNFAIP6 TNFRSF19 TNFRSF21 TNNT3 TNXB TPPP3 TSHZ2 VIT WNT10B WNT11 WNT2 WNT5A WNT9A XPNPEP2 ZNF521
